Paper: PMC6116556
Gene lists read by software from the paper's tables and supplementary files (Rummagene). Names were converted to human gene symbols, whatever the organism studied; row order is not kept.

Column: 12861_2018_177_MOESM2_ESM.xlsx-S2_MSMSdata-Unnamed_2
Caption: for label-free LC-ESI-MS/MS proteomic analysis. The pre-processed LC-ESI-MS/MS matrix is provided in Additional file **2**  Table S2. Pre-processed LC-ESI-MS/MS dataset. (XLSX 608 kb)
Genes (1310): ATP6V0D1, LIN7A, HNRNPLL, ACTR2, LGALS1, SH3GL2, LUC7L, RNH1, NDRG3, LY6E, KIF5B, ANXA5, PLPBP, TXN2, NAP1L1, U2AF1, GNB4, CHCHD2, GNAZ, PPP1CB, TPR, RPS16, ELOC, GYG1, HNRNPA0, PSMG3, PTGES3, ATP5MG, TPI1, THRAP3, TPD52L2, RBM4B, NTM, HBE1, LSM12, IPO7, SH3BGRL2, SLC1A4, MPP2, ACO1, OGDH, HIBCH, ARFGAP1, DDB1, PCYOX1, SNRNP40, SMARCE1, CTSB, FN3KRP, NPLOC4, SMC3, STAU2, SRSF3, SLC7A5, UQCRQ, PUF60, SUCLG1, PPCS, CRMP1, AHSG, PPID, RACK1, NHERF1, NDUFS4, IGBP1, COX5A, LCMT1, METAP1, PSMD14, DLG1, PFDN4, CNTNAP1, NT5C1B, MSN, GIT1, GLO1, NDUFA12, ZYX, AP1B1, SETD7, PNP, CYCS, NUMA1, PPP1R2, COPE, RPL3, CDC37, GOT1, MACROH2A1, LBH, LMNB2, MADD, MCTS1, TARS1, SRSF1, PRDX6, PACSIN2, KPNA5, NHERF2, IARS1, ARHGEF11, FKBP5, CLINT1, NCSTN, ECI2, ADH5, MCRIP1, RAB21, TAGLN3, CBX3, DECR1, KLC1, GLUD1, GRK7, CADM1, MAPRE2, KTN1, ALDH5A1, SLC6A1, TARDBP, HNRNPA2B1, COPB1, HSPA5, RS1, ACO2, MAP2K1, STK26, GAPDH, FKBP1A, SMU1, NCALD, ILKAP, SEC23B, SYNPR, DDC, PCMT1, CHMP5, ZNF207, PPP3R1, UBE2E3, TIMM9, SGIP1, FSCN2, RTCB, NEGR1, NDUFS1, CTSD, CAVIN1, BCLAF1, VTA1, EPS15L1, HADHB, TBCA, SEC22B, MPST, PRDX4, PM20D2, HDGFL3, DCTN3, UBA2, PA2G4, GNAO1, WARS1, CHL1, PLS3, YWHAG, AHCYL1, ARHGEF7, PTBP1, EIF3M, AACS, AIPL1, RPA3, NDUFA2, HSPA2, CRABP1, PPM1A, ASAP1, HPCAL1, HGS, RDX, PTPRZ1, SCAMP1, FAIM, COX17, SMARCC1, ALDH9A1, RUFY3, CASK, GLS, LRP1, RCC2, KIF21A, CD81, FARSA, ALDOC, DDX5, KHDRBS1, RBFOX1, UFD1, ACYP1, AQP4, YWHAB, DNM1L, SLC1A6, L1CAM, COPB2, MYL12B, SREK1, CCT7, PFKL, PRPF19, BCL2L13, RAB7A, UBAP2L, DYNLRB1, GRIP1, ASPA, DYNC1LI2, ASPH, CHP1, BBS7, CPSF6, ERH, RO60, SNRPD3, ARF1, HPCA, FGA, RANBP3, HEXB, APPL2, ACBD7, EFEMP1, RPS15, IRF2BP2, PRPH2, ARPC5L, GOT2, ERI3, DDX42, YWHAQ, GPM6A, SNRPE, EPRS1, TXNDC17, NDUFB9, MYL6, ARPC3, SCRN1, AP1M1, NUDT21, MYO5A, AK1, RPS14, UBE2I, SFXN1, CDH13, RPS11, SLK, KHSRP, GPS1, RALB, STXBP5, RPLP0, RPS21, THUMPD3, LTA4H, YAF2, FLNB, PPFIA2, BSN, PDE6C, RAP1GDS1, SLMAP, CNGB1, EMC8, NONO, NMRAL1, OPCML, DCX, NME1, DBN1, UBE2K, CALB2, COMMD4, HOMER1, NACA, LEO1, CDC42, PSMA2, SLC4A4, PPP1R7, PAK2, SYNJ1, TCP1, NCOA5, AK2, NSFL1C, PFN2, NQO1, ANK2, CYFIP2, IQSEC3, GSTM4, RAD23B, BRD3, PDCD6IP, ACTN4, METAP2, OSBPL2, NDUFS3, SLC25A13, PCBP3, EHD3, SAFB2, COX6A1, G3BP1, PGD, HNRNPAB, NT5C2, HTATSF1, PDHB, DYNC1LI1, STX3, HAGH, ETFA, ELAVL1, SF3A1, MT-CO2, PPM1B, QDPR, RPLP1, TWF2, VAPA, RAB2A, HSPD1, BUB3, ARPC4, HDLBP, PITPNA, SLC16A1, ARMC6, HPRT1, PSMG1, NAPG, ECI1, EEF1A2, RPS12, GPM6B, UQCRC1, CTNNA1, NDUFA10, ARG2, FSCN1, PSMC6, ZC3H18, EZR, TMSB4X, USP10, RPS2, EEF1E1, PHYHD1, IMPDH2, SEC23IP, GSK3B, HDAC2, PSMC3, EIF3B, PCYT2, ACAD9, H2AC20, PYGB, NARS1, MATR3, CAPN1, DCTN1, API5, GYS2, PSMA3, CHERP, BCAS1, NME2, ACOT9, HYI, LZIC, RDH12, SLC25A22, TUBB2B, PSMD12, ATP6V1C1, CRYAB, ABI2, SPTAN1, PRPSAP1, ATP1A3, UQCRC2, CSE1L, OXSR1, ATOX1, EVL, RBM22, RBBP4, COTL1, HSP90AA1, NIF3L1, ADSS2, NCAM2, RAB10, VPS35, SNX2, CAPZB, PGRMC1, STRAP, ANP32A, TTYH3, GABRA2, HSD17B4, TUBB3, VAT1L, CAPRIN1, GMFB, NCAM1, PRDX1, MPDZ, BPGM, PADI3, PPP1R8, SEPHS1, SGTA, SUPT5H, ACAA2, PSMC2, DLG2, DYNC1H1, PPA2, STRN, SEC13, SGTB, ATP5PF, EIF4A3, MPP1, OAT, MDGA2, DDX19B, NIPSNAP2, ATP5PB, NDUFS6, PPT1, SAR1A, FAM120A, GNA11, OLA1, SF3A3, BTBD17, RHOA, UQCRH, DLAT, NUDT16L1, DLGAP4, HERC4, RBBP5, UBE2D3, RLBP1, PLXNA1, PPME1, VIL1, GATD3, ABLIM2, PHF5A, DHRS11, DNPEP, TALDO1, HNRNPR, TF, PSMD5, SRI, ZNF326, PDIA6, NT5C1A, SF3B4, SET, UBE2V1, APIP, RPS15A, SLC1A3, SARNP, EIF2S3, ATP2A2, CAVIN2, EFTUD2, RPLP2, BSG, ACP2, HMGN2, GART, SV2B, ATP6V1E1, SEC14L2, CNTN1, PDCD5, RHO, PSMB5, NIT2, MICOS13, CPNE1, NCKIPSD, CAP1, FNBP1L, TUFM, FKBP3, MEMO1, ARPC5, GBE1, FABP3, LMNB1, PMP2, HSPA8, SRP72, MESD, GC, SNX12, CRYBB2, H2AZ1, TKT, GABRB2, RAB14, HSPH1, PALS1, PRCC, BCAS2, MGLL, SART3, ADD1, GNPDA2, SRSF6, SCLY, NRXN1, DYNLL2, DNAJC6, LANCL2, RBPMS2, GALK1, FADD, RPE65, AARSD1, EIF3I, LONP1, VPS36, ILF2, SLC25A4, EFHD1, RAC1, KGD4, PPP6R2, PKM, CCT5, GALE, TXNL1, ACTR3, MAP7, PDXP, PHPT1, YBX3, MAGOHB, RTN1, LIMCH1, FUBP1, ADI1, TPD52, CKB, CKMT1B, YWHAH, SH3GL1, RAB3C, COPA, ARPC2, CHORDC1, INPP5K, RAB6A, RUVBL1, STMN1, GABARAPL2, CNRIP1, RBP5, PSMA6, EEA1, CAND1, ADPRS, PLP1, NPC1, GRSF1, XPNPEP1, AMPH, PRKCA, A2ML1, SEC16A, CLTA, EIF3A, NDUFS8, AHCYL2, TRA2B, PALM2AKAP2, STOML2, ARL8A, PDC, ACTA1, EPB41, H3C13, WDR77, NEDD4L, DPYSL2, CA2, TBCD, G3BP2, PPM1H, PNN, NEFH, TMEM263, ARL1, COPS5, SOD1, SMS, FGG, SRSF10, GLRX3, ACTN2, COX7A2, TRAPPC3, UBQLN1, CKM, HNRNPH1, ASAH1, NAMPT, RPSA, PDIA3, DDX3X, KCTD12, DCTN6, USP5, PARK7, SDHA, CDC5L, AP2B1, APOO, NPTN, PTPA, NRAS, FABP5, KARS1, HSPA4, PRKAR1A, PDXK, UNC119, LAMTOR5, ENOPH1, COPS7A, PALM, PSPC1, DCTN4, SLC2A1, HDAC1, ATP5PD, SNX6, STRBP, DDOST, NUCB2, DMXL2, CTH, CAPZA1, QKI, DDX39B, RBM14, TSC22D1, ACP1, CRKL, DDX1, RPS17, GABARAPL1, EIF1, AK5, PRKAR2A, CASKIN1, SRSF7, MAP6, HMGB3, HBA1, RAMAC, EIF1AY, AUH, NCBP1, PRPF39, SCRN3, AARS1, ARRB1, TIA1, OXCT1, LYPLA2, DNAJA1, RAB5B, DNAJB6, ADK, GUCA1A, IMMT, ESD, ARL3, RBM12B, RNPEP, VBP1, PCLO, SNRPC, KPNB1, MPRIP, IQSEC1, SAG, DDX17, RPS8, THYN1, GNG10, ARCN1, PSMF1, NUP35, RPL23, CAMK2G, CCT8, VSNL1, LSAMP, ATP6V0A1, DDX46, AP2M1, PGM2L1, YTHDF1, SNCB, CNP, NDRG1, OARD1, TUBB, CNDP2, ACTR1A, HMGB2, RPE, MAT2B, PPP1CC, STX12, WDR1, ERP44, TRIM2, NT5C3B, ARL6IP5, PDCL, BIN1, PPP2CB, SNX3, RPL12, SERPINB6, NPEPL1, GMPS, IK, ACAA1, AAK1, HOOK1, UBA3, CTSZ, ALDH6A1, PITPNB, VIM, HSPA9, PSMB3, MAPRE1, STRA6, DCPS, OXR1, RPA2, ANKFY1, SRCIN1, IDH1, RCN2, SNCG, AKT1, PCYT1A, AKAP8L, CARNS1, HNRNPDL, RBM25, TRAP1, MDH1, HK1, ATP5F1C, IMPA2, ARFGEF1, CUTC, ITGAV, HDGF, TUBA4A, NDUFA8, MAPK8IP3, HIBADH, IGF2BP2, TCOF1, ACBD3, PSME4, HMGN1, KDM1A, NUTF2, PPIA, PTBP2, PSMB7, SCCPDH, SH3GLB2, COPS3, PSMD1, ATP1B3, PAFAH1B2, PDHA1, PPIE, STAU1, PLS1, NRIP3, SNTB1, DDT, HMGB1, ARF4, CCT2, DNM1, EIF3F, NUDT2, PHB1, EIF3H, CAB39L, DR1, GORASP2, BCAN, TFG, LPP, NUCKS1, LSM14A, PPIB, BDH1, NANS, RAE1, CTNNA2, NECTIN1, SRSF2, TTLL12, SNRPB2, VSX2, EML1, SLC8A1, DTD1, CA9, PHYHIPL, TACC1, SEC24C, SLC4A10, SNCA, VDAC3, ATP6V1D, NUP43, EIF2S1, ANP32E, SRPK2, NECAP1, MAGI3, IPO5, ATP6V1A, PSMD7, CRYZ, EIF5A2, HNRNPD, DDHD2, GFUS, XIAP, TXN, RNPS1, DTNA, DLST, SYT1, UFM1, DCAF7, CAP2, TCERG1, CSNK2A1, KBTBD11, ABI1, PIP5K1C, RAB11B, COX6C, NUDC, NUP62, UMPS, AKR1B1, RPS27A, RAP1A, GGCT, GNAI1, TXNDC5, SLC25A5, SLC25A6, POLR2C, DLG3, CSRP2, PPM1E, CYRIB, GOPC, AIP, CDC42EP4, RPS3, NSF, RANGAP1, CACYBP, HADH, VPS29, DNAJC5, CAMK2D, RIDA, MAPK1, LANCL3, EIF3L, COPG2, SLC2A3, PSMC1, MANF, DARS1, GTF2B, MVD, TOLLIP, MYEF2, MYL1, DSTN, CBX1, DYNC1I2, SLC32A1, MACROH2A2, TNR, VTN, CTNNB1, NUP54, RPS20, VDAC2, ETF1, PRDX3, MOB4, CPE, ABAT, NAXD, PI4KA, FKBP4, EDF1, ENPP6, EIF4G3, PSMB4, ALDH7A1, DCLK1, TXNRD3, HSPA12A, CFL2, LUC7L2, RPRD1B, TSG101, TPPP, DLD, STAM, RARS1, SUGT1, HMOX2, SUCLA2, WDR26, PRPSAP2, ATP5PO, TIAL1, FH, RGS6, RBP3, MARCKSL1, COPS4, OGT, ACSL3, RPA1, ALYREF, RALY, PRPF4, CRYM, TPT1, NOVA1, AHSA1, NDUFA5, SPR, STUB1, NPTX1, EIF4H, THY1, JPT1, PGK1, PAK3, USP7, GMPPB, AIMP1, RPS3A, TNPO1, RNMT, EIF5, NUP37, RHOB, NPM1, SLC6A9, SNAP25, PMM2, AKR1B10, GPI, GOLPH3, AGFG1, TPPP3, CSDE1, LGALSL, TPRKB, PMEL, MAP2, VAT1, NEFL, GPR37L1, COPS2, GSN, ADSS1, DAB1, RPS28, KPNA4, MDH2, DDX6, HINT1, SAFB, UBE2O, CYB5A, ELAVL2, MIF, KLC4, UCHL3, ACAT1, NRF1, SNRPN, DCTN2, APPL1, MYRIP, YARS1, CSTB, PDIA4, ARHGDIB, WDR5, IMPG1, H2BC12, ATP5ME, SYNGR1, PSMD13, PABPC1, YTHDF3, GNAQ, UCHL1, BPNT1, GID8, VDAC1, NAE1, CTTN, YWHAZ, ITPA, MAP1B, RABEP1, FAM169A, DYNC1I1, FABP7, VAMP3, ALDH2, ARVCF, PAIP1, CPLX4, NRCAM, CPEB4, APOA1, DNAJA4, IDI1, ACTG1, CMPK1, SNRPA1, DNAJA2, PRPS1, NDRG4, BASP1, XPO1, CCT4, STX1A, ARPC1A, RAD21, BLMH, SLC25A3, WDR82, PRXL2A, HADHA, AFDN, PRKACB, CNN3, CTBP1, LIN7C, AP2S1, CDV3, AIMP2, CSNK2B, APOA4, CCAR1, IMPG2, PHB2, MAP1A, PSMD10, FARSB, RPL9, AKAP12, NUP153, CCDC50, RPH3A, NDUFV2, SNRPF, FGF1, GDI2, TMPO, CADM2, AKR1A1, CTSA, HNRNPA3, VCP, POLDIP3, YWHAE, PSMB2, PCNP, AP2A2, UGP2, IGF2BP3, COMT, HNRNPM, ERP29, COPG1, BKGD, EIF3J, NAP1L4, CORO1C, SULT1B1, ATP1A2, TYRP1, TIMM8A, TMOD2, ATP6V1H, SCAI, CAPZA2, RPL23A, GNAT1, SUB1, MBP, CRK, DDI2, PSMA7, DAZAP1, HYOU1, SOD2, LRPAP1, ECHS1, PPP2R2A, DDAH1, RPS10, NDUFAB1, TLN1, PCP4, SF3B1, STXBP1, AP3D1, HARS1, CTBP2, MARCKS, DBI, H1-2, MAPT, NUP155, SDCBP, SNRPD1, ADGRL3, CLIC4, ATP6V1G1, SDHB, NUP98, NCKAP1, PLAA, ATIC, KHDRBS3, ENO2, PGM1, PPP1R9A, EEF1D, DBNL, PCNA, GFAP, HSDL2, MTPN, LASP1, SHROOM2, XPO7, FDPS, CCT6A, PYGL, RPS7, CLTC, SIRT5, BCAT1, ALCAM, C1QBP, SEC31B, PGAM1, CLTB, TAF15, EPHB2, PAFAH1B1, RBM27, SFPQ, ITSN1, TSLIG3B, PSMA4, LSM8, RBM5, PSMB1, EEF1A1, PPA1, LRPPRC, EIF4A2, RELCH, ACSL6, WASL, MAP7D2, ACAT2, DNAJB11, IWS1, AKR7A2, SF3B6, PDZD11, CLASP2, PCBD1, HNRNPH3, SKP1, RAN, HSPA4L, CST3, PEBP1, AP3B2, TUBA3D, DPYSL3, ATP2B2, STRN3, TSN, CALB1, RPGR, PENK, PSMA5, RABGEF1, DCT, SYNRG, PSMD2, COPS8, LDHB, YY1, ARPP19, USO1, NAPB, SNU13, GNB1, TOM1L2, TRA2A, PRPF8, ACOT7, KIF2A, PTGR1, ACSBG1, WDR37, EIF5A, CHMP4B, ANKMY2, PSMC5, SMAP1, ANK3, RPL38, RPL22, RBMX, UQCRFS1, RPS13, LIMA1, RPL30, RPL27A, LAMTOR3, PREP, ARHGDIA, PAPSS1, PGP, RBM39, NCK2, RIC8A, AHCY, PPIF, LANCL1, CA8, SCG3, LSM7, ACTL6A, RPL10A, PSMD6, ST13, HNRNPU, GUK1, PACSIN1
